Paper: PMC4240539
Gene lists read by software from the paper's tables and supplementary files (Rummagene). Names were converted to human gene symbols, whatever the organism studied; row order is not kept.

Column: pone.0112945.s002.docx-0-Primer_name
Caption: duplicate. The forward and reverse primer sequences and other primer parameters are given in **Table S1**  qRT- PCR forward and reverse primer sequences and other parameters. (DOCX)  Click here for additional data file
Genes (8): ACMSD, AFMID, HPRT1, IDO1, KMO, KYNU, QPRT, TDO2
